Source: Rummagene, which extracts columns of genes from supplementary tables. Genes are given as human symbols even where the study used another organism, and not in the table's order.

Genes (5): IL10 MT-CO1 MT-CO2 OCLN SOD1
Column: fvets-11-1430347.nxml-Table_7-Unnamed_0

Paper: PMC11412951
